Gene lists read by software from the paper's tables and supplementary files (Rummagene). Names were converted to human gene symbols, whatever the organism studied; row order is not kept.

Genes (2056): A1BG, AAAS, ABCB1, ABCC4, ABHD14B, ABHD3, ABI1, ABLIM1, ABT1, ACAP1, ACAP2, ACAT2, ACOT7, ACP1, ACSS1, ACTB, ACTG1, ACTL6A, ACTN1, ACTR10, ACTR1A, ACTR2, ACTR3, ACY3, ACYP1, ADA, ADAM28, ADAM8, ADAR, ADD1, ADD3, ADGRG1, ADH5, ADIPOR1, ADISSP, ADORA2B, ADPRM, ADRM1, AFF1, AFF3, AHCY, AHDC1, AHSP, AIMP2, AKAP12, AKAP13, AKAP19, AKR1A1, AKR1B1, ALB, ALDH18A1, ALDH1A1, ALDH9A1, ALDOA, ALG8, ALKBH2, ALOX5AP, AMD1, AMHR2, ANAPC11, ANAPC13, ANAPC15, ANAPC16, ANGPT1, ANGPT2, ANKRD10, ANKRD27, ANKRD28, ANLN, ANP32A, ANP32B, ANP32E, ANXA1, ANXA5, ANXA6, ANXA7, AP1G2, AP1S2, AP2S1, APBB1IP, APEX1, APLP2, APOA2, APOBEC3C, APOL3, APP, ARF1, ARF4, ARF5, ARGLU1, ARHGAP15, ARHGAP25, ARHGAP4, ARHGAP9, ARHGDIA, ARHGDIB, ARHGEF1, ARHGEF3, ARHGEF39, ARHGEF6, ARID4B, ARID5B, ARIH2, ARL6IP1, ARL6IP4, ARL6IP5, ARL6IP6, ARMC8, ARMCX1, ARPC1B, ARPC3, ARPC5, ARPC5L, ARPP21, ARRDC1, ARRDC3, ASAH1, ASF1B, ASH2L, ASPM, ATAD2, ATF7IP, ATG16L2, ATIC, ATOX1, ATP2C1, ATP6V0A2, ATP6V0C, ATP6V1D, ATP8B4, ATXN10, AURKA, AURKAIP1, AURKB, AZIN1, B3GNT2, BAALC, BACH2, BAG1, BAG3, BANF1, BANK1, BARD1, BAZ1A, BAZ2B, BBLN, BBS2, BBX, BCAS4, BCAT1, BCCIP, BCL11A, BCL2L1, BCL2L12, BCR, BEX2, BEX4, BIN1, BIN2, BIRC5, BLK, BLNK, BLVRA, BLVRB, BMP2K, BNIP3, BNIP3L, BOLA3, BRCA1, BRD8, BRI3BP, BRIX1, BSG, BST2, BTG1, BTG2, BTK, BUB1, BUB1B, BUB3, BZW1, BZW2, C11orf58, C12orf57, C12orf75, C12orf76, C19orf38, C19orf53, C1QBP, C1orf162, C21orf58, C9orf43, CA8, CACYBP, CALCOCO1, CALCOCO2, CALCRL, CALM1, CALM2, CALM3, CALN1, CALR, CALU, CAMK1D, CAMK2G, CAMTA1, CAP1, CAPG, CAPN1, CAPZA2, CARD16, CARD8, CARHSP1, CASP1, CASP3, CASP4, CAT, CBLL1, CBX1, CBX5, CCAR1, CCDC107, CCDC124, CCDC167, CCDC18, CCDC28B, CCDC34, CCDC69, CCDC81, CCDC85B, CCDC86, CCM2, CCNA2, CCNB1, CCNB2, CCND3, CCNDBP1, CCNF, CCNG1, CCNI, CCNL1, CCT2, CCT3, CCT4, CCT5, CCT6A, CCT7, CCT8, CD109, CD164, CD19, CD200, CD22, CD24, CD244, CD300A, CD302, CD320, CD33, CD34, CD37, CD38, CD44, CD46, CD47, CD48, CD52, CD53, CD55, CD59, CD63, CD68, CD69, CD7, CD72, CD74, CD79A, CD79B, CD82, CD83, CD84, CD9, CD99, CDC20, CDC25B, CDC25C, CDC45, CDC5L, CDC6, CDCA2, CDCA3, CDCA4, CDCA5, CDCA7, CDCA7L, CDCA8, CDK1, CDK2, CDK2AP2, CDK4, CDK5RAP2, CDK6, CDKN1A, CDKN1B, CDKN2D, CDKN3, CEBPA, CEBPD, CEBPE, CELF2, CENPA, CENPC, CENPE, CENPF, CENPH, CENPK, CENPL, CENPM, CENPN, CENPU, CENPW, CEP55, CEP57, CFAP20, CFAP68, CFH, CFL1, CHCHD2, CHCHD3, CHCHD7, CHD1, CHD9, CHID1, CHMP5, CHST13, CIAPIN1, CIB1, CIITA, CIRBP, CISD2, CITED2, CKAP2, CKAP2L, CKAP5, CKB, CKS1B, CKS2, CLC, CLDN15, CLEC11A, CLEC12A, CLEC14A, CLEC2B, CLEC2D, CLEC5A, CLEC9A, CLK1, CLK4, CLNS1A, CLSPN, CMAS, CMBL, CMC2, CMTM7, CMTM8, CNBP, CNIH1, CNIH4, CNN2, CNN3, CNOT7, CNOT8, CNRIP1, CNST, CNTRL, COL5A1, COLGALT1, COMMD6, COMT, COPB1, COPE, COPS3, CORO1A, CORO1C, COTL1, COX16, COX17, COX4I1, COX5A, COX5B, COX6A1, COX6B1, COX6C, COX7A2, COX7B, COX8A, COXFA4, CPA3, CPPED1, CPSF6, CPVL, CPXM1, CRBN, CREB1, CREG1, CRELD2, CRHBP, CRLF3, CRYL1, CRYZL1, CSDE1, CSF1R, CSF2RB, CSF3R, CSGALNACT1, CSNK1A1, CSNK2A1, CSRNP1, CSRP1, CST3, CST7, CSTA, CSTF2T, CTCF, CTDSP2, CTNNA1, CTNNB1, CTNNBL1, CTSD, CTSG, CTSS, CXCL2, CXCL3, CXCL8, CXCR4, CXXC5, CYB5B, CYB5R3, CYBA, CYBB, CYC1, CYCS, CYFIP2, CYSLTR1, CYTH4, CYTIP, CYTL1, CYYR1, DAD1, DAPK1, DAZAP2, DBF4, DBI, DBN1, DBNL, DCAF7, DCK, DCP1A, DCP2, DCTN1, DCTN2, DCTN3, DCTPP1, DCUN1D5, DCXR, DDB2, DDIT4, DDX1, DDX17, DDX21, DDX39A, DDX3Y, DDX5, DDX6, DECR1, DEF6, DEK, DENND10, DENND3, DENND5A, DENND6B, DENR, DEPDC1, DEPDC1B, DEPTOR, DGKZ, DHCR24, DHFR, DHPS, DHRS9, DHX15, DIAPH3, DKC1, DLGAP5, DLK1, DMTF1, DNAJA1, DNAJB1, DNAJB11, DNAJB4, DNAJB6, DNAJC6, DNAJC9, DNMT1, DNMT3A, DNPH1, DNTT, DOCK8, DOK2, DOK3, DPF2, DPM3, DPP7, DPPA4, DRAM1, DRAP1, DRC8, DSCC1, DST, DSTN, DTD1, DTYMK, DUSP1, DUSP11, DUSP12, DUSP23, DUSP6, DUT, DYNC2I2, DYNLL1, DYNLT5, E2F8, EAF2, EAPP, EBF1, EBNA1BP2, EEF2, EFNA1, EGFL7, EID1, EIF1AX, EIF1B, EIF2AK1, EIF2B1, EIF2S1, EIF2S3, EIF3A, EIF3E, EIF3J, EIF3M, EIF4A2, EIF4A3, EIF4B, EIF4E, EIF4EBP1, EIF4G2, EIF4H, EIF5, EIF5A, EIF5B, ELF1, ELK3, ELMO1, ELOVL5, EMB, EMCN, EMD, EMP3, ENO1, ENOPH1, ENSA, EPC1, EPOR, EPSTI1, ERAL1, ERAP2, EREG, ERG, ERGIC1, ERH, ERMP1, ERP29, ESAM, ESCO2, ESD, ESYT1, ETNK1, ETS2, EVI2B, EVL, EWSR1, EXOSC10, EXOSC4, EXOSC8, EZH2, EZR, F2R, FABP5, FADS1, FADS2, FAH, FAIM, FAM110A, FAM111A, FAM111B, FAM117A, FAM133B, FAM162A, FAM178B, FAM32A, FANCG, FANCI, FAR2, FARSA, FASTKD4, FAU, FBLN2, FBXL5, FBXO5, FBXO7, FBXW7, FCER1A, FCER1G, FCGRT, FCMR, FDPS, FECH, FEN1, FERMT3, FES, FGD3, FGFR1OP2, FHIT, FHL2, FKBP11, FKBP1A, FKBP2, FKBP3, FKBP4, FKBP5, FLI1, FLNA, FLNB, FLOT2, FLT3, FNBP1, FNDC3B, FOS, FOSB, FOSL2, FOXM1, FOXP1, FREM1, FSCN1, FTH1, FTL, FUBP1, FUS, FXN, FXYD5, G2E3, G3BP1, GAB1, GABARAP, GABARAPL2, GABPB1, GADD45B, GADD45GIP1, GALNT1, GALNT2, GALNT7, GAMT, GAPDH, GAPT, GATA1, GATA2, GATA3, GBP4, GCSH, GDI1, GDI2, GFI1B, GGCT, GGH, GIMAP2, GIMAP6, GIMAP7, GINS2, GIT2, GJA4, GLIPR1, GLO1, GLRX, GLUL, GMFG, GMNN, GMPR, GNAI1, GNAI3, GNB2, GNG11, GNG2, GNG5, GNG7, GNL3, GNPTAB, GOLGA8B, GPBP1, GPX1, GPX4, GRN, GRPEL1, GRSF1, GSE1, GSN, GSS, GSTK1, GSTM2, GSTM3, GSTM5, GSTP1, GTF2A2, GTF2B, GTF3C6, GTPBP4, GTSE1, GYPB, GYPC, H1-0, H1-1, H1-10, H1-2, H1-3, H1-4, H1-5, H2AC11, H2AC12, H2AC16, H2AC17, H2AC20, H2AC21, H2AC4, H2AC6, H2AX, H2AZ1, H2AZ2, H2BC11, H2BC12, H2BC21, H2BC9, H3-3A, H3-3B, H3C10, H3C2, H3C3, H3C8, H4C3, HACD1, HACD3, HADH, HADHB, HAT1, HBA1, HBA2, HBB, HBD, HBG2, HBS1L, HCST, HDAC2, HDAC7, HDAC8, HDC, HELLS, HEMGN, HERC1, HGF, HHEX, HIBADH, HIF1A, HIGD1A, HIGD2A, HINT1, HINT2, HIRIP3, HJURP, HK1, HLF, HLTF, HMCES, HMGA1, HMGA2, HMGB1, HMGB2, HMGB3, HMGCS1, HMGN1, HMGN2, HMGN3, HMMR, HNRNPA0, HNRNPA1, HNRNPA2B1, HNRNPA3, HNRNPAB, HNRNPC, HNRNPDL, HNRNPF, HNRNPK, HNRNPLL, HNRNPM, HNRNPU, HNRNPUL1, HOPX, HOXA9, HP1BP3, HPDL, HPGDS, HPRT1, HS3ST1, HSD17B11, HSH2D, HSP90AA1, HSP90AB1, HSP90B1, HSPA4, HSPA5, HSPA8, HSPA9, HSPD1, HSPE1, HSPH1, HYAL3, IARS1, ICA1, ICAM3, ID2, IDH2, IDI1, IER2, IFI16, IFITM1, IFITM2, IFITM3, IFRD1, IFRD2, IFT25, IFTAP, IGF2BP2, IGFBP2, IGFBP7, IGLL1, IGLL5, IL12RB2, IL16, IL18, IL1B, IL27RA, IL2RG, IL6R, IL7R, ILF2, IMMT, IMP3, IMPDH2, INCENP, ING4, INO80C, INPP4B, INSIG1, IP6K2, IPO11, IPO9, IQGAP1, IQGAP2, IRF1, IRF8, ISOC1, ISOC2, IST1, ISYNA1, ITGA2B, ITGA4, ITGA5, ITGAE, ITGB2, ITM2A, ITM2B, ITM2C, ITSN2, IVNS1ABP, JAK1, JAK3, JAM3, JAML, JCHAIN, JMJD1C, JTB, JUN, JUNB, JUP, KAT2A, KATNBL1, KCNAB2, KCNE5, KCNH2, KCNN4, KDM5B, KDM5D, KEAP1, KHDRBS1, KIAA0930, KIF11, KIF14, KIF18A, KIF18B, KIF20A, KIF20B, KIF22, KIF23, KIF2C, KIF4A, KIF5B, KIFAP3, KIT, KLF1, KLF6, KLHDC2, KLHDC3, KLHL23, KLHL3, KMT2E, KNSTRN, KPNA2, KRT18, KRTCAP2, KTN1, KXD1, LAGE3, LAMP2, LAMTOR1, LAMTOR4, LAPTM4A, LAPTM4B, LAPTM5, LARS1, LAT2, LBR, LCK, LCN6, LCP1, LCP2, LDHA, LDHB, LDLRAD4, LEF1, LEPROT, LEPROTL1, LETMD1, LGALS1, LGALS9, LIG1, LIMD2, LIMS1, LIPA, LITAF, LMNB1, LMO2, LMO4, LPIN1, LPP, LRBA, LRPAP1, LRR1, LRRC59, LRRFIP1, LRRFIP2, LSM3, LSM4, LSM5, LSM7, LSP1, LTA4H, LTAP1, LTBR, LUC7L2, LUC7L3, LXN, LY86, LYAR, LYL1, LYN, LYPLA1, LYST, LYZ, MACF1, MACIR, MACROH2A1, MAD2L1, MAD2L2, MAGED1, MAGED2, MAGOH, MAN1A1, MANF, MAP1LC3B, MAP2K3, MAP4K2, MAPKAPK3, MAPRE1, MAPRE2, MARCKSL1, MAST4, MAT2A, MAT2B, MATK, MAZ, MBNL1, MCCC1, MCM10, MCM3, MCM3AP, MCM4, MCM5, MCM6, MCM7, MCTP1, MCTP2, MCUR1, MDH2, MDK, MDM2, MEA1, MEAF6, MECOM, MED30, MEF2A, MEF2C, MEIS1, MELK, MEST, MFAP2, MFAP4, MFNG, MFSD1, MGST1, MGST2, MICAL2, MID1IP1, MILR1, MINPP1, MIPEP, MIS18BP1, MKI67, MLEC, MLF2, MLLT11, MLLT3, MLX, MMADHC, MME, MMRN1, MND1, MNDA, MOB1A, MORF4L1, MORF4L2, MPC2, MPL, MPO, MPP1, MPST, MRFAP1L1, MRPL12, MRPL16, MRPL20, MRPL23, MRPL3, MRPL33, MRPL37, MRPL4, MRPL41, MRPL42, MRPL51, MRPL52, MRPL57, MRPS15, MRPS33, MRPS34, MRPS6, MS4A1, MS4A3, MS4A6A, MSI2, MSMO1, MSRB3, MT1G, MT1X, MTDH, MTF2, MTHFD1, MTHFD2, MTIF3, MTSS1, MXD3, MYBL2, MYC, MYCBP2, MYD88, MYDGF, MYH10, MYH9, MYL12A, MYL4, MYL6, MYL6B, MYO18A, MYO1F, MYO1G, MZB1, MZT1, N4BP2, N4BP2L2, NAA38, NAP1L1, NAPA, NARF, NASP, NBEAL1, NBPF14, NCAPD2, NCAPD3, NCAPG, NCAPG2, NCAPH, NCAPH2, NCF1, NCKAP1L, NCOA7, NCOR1, NCSTN, NDC80, NDFIP1, NDUFA1, NDUFA11, NDUFA2, NDUFAB1, NDUFAF3, NDUFAF4, NDUFB1, NDUFB10, NDUFB11, NDUFB2, NDUFB4, NDUFB6, NDUFB7, NDUFB8, NDUFB9, NDUFS2, NDUFS5, NDUFS6, NDUFS7, NDUFV2, NEIL3, NEK2, NELFCD, NET1, NFAT5, NFATC2, NFE2, NFE2L2, NFKBIA, NFKBIZ, NFYC, NHP2, NIBAN3, NICOL1, NINJ1, NIPAL2, NIPBL, NIPSNAP1, NIPSNAP3A, NKAIN2, NKG7, NLK, NLRP1, NME1, NME2, NME4, NMI, NMNAT3, NOAZFP, NOL11, NOL7, NOLC1, NONO, NOP10, NOP16, NOP58, NOTCH1, NPM1, NPM3, NPR3, NPY, NQO2, NR3C1, NR4A1, NREP, NRIP1, NT5C, NT5C3A, NUCB2, NUCKS1, NUCLEOLIN, NUDC, NUDT1, NUF2, NUSAP1, OAS3, OAT, OAZ1, OAZ2, OBSL1, OCIAD2, OFD1, OGT, OLA1, ORC4, ORC6, ORMDL1, OSER1, OXA1L, P2RX1, P2RY8, P4HA2, P4HB, PA2G4, PAF1, PAG1, PAICS, PAIP2, PAPOLA, PAPSS1, PARK7, PARP1, PARP14, PARPBP, PARVB, PAX5, PBK, PBRM1, PBX1, PBXIP1, PCBD1, PCBP1, PCBP2, PCCB, PCIF1, PCMT1, PCNA, PCNP, PCTP, PDAP1, PDCD10, PDCD4, PDCD5, PDE4B, PDE7A, PDGFD, PDHB, PDIA3, PDIA4, PDIA6, PDLIM1, PDZD11, PDZD8, PEBP1, PECAM1, PEF1, PET100, PFDN1, PFDN2, PFDN5, PFKM, PFKP, PFN1, PGAM1, PGAP4, PGRMC1, PHB1, PHB2, PHF20, PHF3, PHF5A, PHGDH, PHIP, PHPT1, PHYKPL, PIH1D1, PIK3AP1, PIK3CD, PIK3IP1, PIK3R1, PIM1, PIM2, PIN1, PKIG, PKM, PKMYT1, PLAAT4, PLAC8, PLAGL1, PLCH1, PLD3, PLD4, PLEK, PLEKHO1, PLGRKT, PLIN2, PLIN3, PLK1, PLK4, PLRG1, PLS3, PLSCR1, PLTP, PLXNC1, PMAIP1, PMPCB, PNISR, PNN, PNP, PNRC1, PNRC2, POC1A, POLD2, POLD4, POLE3, POLH, POLR2C, POLR2E, POLR2F, POLR2I, POLR2K, POLR2L, POLR3K, POMP, POP7, POU2AF1, POU2F2, PPA1, PPA2, PPDPF, PPFIBP1, PPIA, PPIB, PPIF, PPIH, PPM1F, PPM1G, PPP1CA, PPP1R12A, PPP1R14A, PPP1R15A, PPP1R2, PPP2R1A, PPP3CC, PPP4C, PPP6C, PPT1, PQBP1, PRAM1, PRC1, PRCP, PRDX1, PRDX2, PRDX3, PRDX4, PRDX5, PRELID1, PREX2, PRKACB, PRKCB, PRMT1, PROCR, PROM1, PRPF19, PRPF3, PRPF38A, PRPF40A, PRPS1, PRPSAP1, PRPSAP2, PRR11, PRR13, PRRC2C, PRSS57, PSAP, PSIP1, PSMA5, PSMA6, PSMA7, PSMB10, PSMB2, PSMB5, PSMC2, PSMC3, PSMC5, PSMD10, PSMD12, PSMD13, PSMD2, PSMD6, PSMD7, PSMD8, PSME3, PSMG1, PSRC1, PSTPIP2, PTAFR, PTBP1, PTGES3, PTGS1, PTK2B, PTMA, PTP4A1, PTPN6, PTPN7, PTPRE, PTTG1, PTTG1IP, PUM3, PUS7, PXK, PYCARD, PYCR1, PYGL, PYURF, QRSL1, QTRT1, RAB10, RAB11A, RAB11B, RAB1B, RAB24, RAB27A, RAB27B, RAB32, RAB34, RAB37, RAB38, RAB7B, RAB8A, RABAC1, RABEPK, RABGAP1, RAC2, RAC3, RACGAP1, RAD21, RAD51, RAD51AP1, RAE1, RAG1, RAG2, RALA, RALB, RALY, RAMP2, RAN, RANBP1, RANGRF, RAP1B, RASD1, RASGRP2, RASSF5, RBBP4, RBBP7, RBM17, RBM23, RBM3, RBM39, RBM5, RBM8A, RBMX, RBPMS, RBX1, RCC1, RCSD1, RDX, REEP5, RETN, RFC2, RFK, RFTN1, RGL4, RGS10, RGS14, RGS18, RGS19, RGS2, RHAG, RHEB, RHNO1, RHOA, RHOB, RHOH, RIMKLB, RIPK2, RNASE2, RNASE3, RNASEH2A, RNASEH2B, RNASET2, RNF130, RNF149, RNF220, RNF7, RNF8, RNPS1, ROBO3, ROCK1, ROMO1, RPA1, RPA2, RPA3, RPIA, RPL10A, RPL11, RPL12, RPL13, RPL13A, RPL14, RPL15, RPL17, RPL18A, RPL19, RPL21, RPL22, RPL22L1, RPL23, RPL23A, RPL24, RPL26, RPL27, RPL27A, RPL28, RPL29, RPL3, RPL30, RPL31, RPL32, RPL34, RPL35, RPL35A, RPL36, RPL36A, RPL37, RPL37A, RPL38, RPL39, RPL39L, RPL41, RPL5, RPL6, RPL7, RPL7L1, RPL8, RPL9, RPLP1, RPLP2, RPN1, RPS10, RPS11, RPS12, RPS13, RPS14, RPS15, RPS15A, RPS16, RPS19, RPS2, RPS20, RPS21, RPS23, RPS24, RPS26, RPS27, RPS27A, RPS28, RPS29, RPS3, RPS3A, RPS4X, RPS4Y1, RPS5, RPS6, RPS7, RPS8, RRBP1, RRM1, RRM2, RRP7A, RSL1D1, RSRC2, RSRP1, RSU1, RTCB, RTN3, S100A11, S100A4, S100A6, S100A8, S100A9, S100P, S1PR4, SAC3D1, SACK1D, SAE1, SAMHD1, SAP18, SARAF, SASH3, SAT1, SATB1, SC5D, SCAND1, SCD, SCMH1, SCN3A, SCOC, SDCBP, SDF2L1, SDHA, SEC13, SEC61B, SEC61G, SELL, SELPLG, SERBP1, SERF2, SERINC3, SERINC5, SERPINB1, SERPINB10, SERPINB6, SERPINB8, SERPINE2, SERPING1, SF1, SF3A2, SF3A3, SF3B1, SF3B2, SF3B4, SFMBT2, SFPQ, SH2D3C, SH3BGRL, SH3BGRL3, SH3KBP1, SH3TC1, SHCBP1, SHISA5, SHKBP1, SIGLEC10, SIGMAR1, SIL1, SIVA1, SKA2, SKA3, SKAP1, SKP1, SLA, SLBP, SLC17A9, SLC1A5, SLC25A11, SLC25A5, SLC27A2, SLC27A5, SLC29A1, SLC2A5, SLC35B2, SLC35E3, SLC38A1, SLC39A3, SLC40A1, SLC43A1, SLC43A3, SLC44A2, SLC5A6, SLC75A1, SLIRP, SLU7, SMARCA2, SMARCA4, SMARCA5, SMC1A, SMC2, SMC3, SMC4, SMIM1, SMIM12, SMIM14, SMIM24, SMIM3, SMS, SNAP23, SNRNP25, SNRNP40, SNRNP70, SNRPA, SNRPB, SNRPD1, SNRPD3, SNRPF, SNRPG, SNW1, SNX1, SNX2, SNX3, SNX5, SOCS2, SOD1, SORBS3, SORD, SORL1, SOX4, SP100, SPAG5, SPATA20, SPATS2, SPC24, SPCS1, SPCS2, SPDL1, SPI1, SPINK2, SPINT2, SPN, SPNS1, SPNS3, SPOCK2, SPOP, SPSB3, SPTAN1, SPTBN1, SPTLC2, SPTSSA, SQLE, SRGN, SRI, SRM, SRP14, SRP9, SRSF1, SRSF10, SRSF2, SRSF3, SRSF4, SRSF5, SRSF7, SRSF8, SSB, SSBP2, SSH2, SSR3, SSR4, SSRP1, ST13, ST3GAL6, ST6GAL1, STAM, STAP1, STAT3, STAT5A, STAT6, STING1, STIP1, STK17B, STK4, STMN1, STOM, STOML2, STON2, STRADB, STRAP, STRBP, STXBP2, STXBP5, STXBP6, SUB1, SUGT1, SULT1C4, SUMO1, SUMO2, SUMO3, SUPT16H, SVOPL, SYF2, SYK, SYNE2, SYNGR1, SYNGR2, SYPL1, SYTL1, SYVN1, TAB2, TACC1, TACC3, TADA3, TAF1D, TAF7, TAGLN2, TAL1, TALDO1, TAOK3, TARBP1, TASL, TBC1D10C, TBCB, TBPL1, TCEAL4, TCEAL8, TCF3, TCF4, TCIRG1, TCP1, TDG, TERF2IP, TESC, TESPA1, TFAM, TFDP2, TFEC, TFG, TFPI, TFR2, TFRC, TGFBRAP1, THEM4, THOC2, TIA1, TIE1, TIMELESS, TIMM10, TIMM13, TIMM17B, TIMM50, TIMM8B, TIMP1, TIMP3, TK1, TLE4, TLE5, TLN1, TMA7, TMBIM1, TMED2, TMED3, TMEM106C, TMEM123, TMEM147, TMEM163, TMEM205, TMEM216, TMEM230, TMEM243, TMEM258, TMEM263, TMEM38B, TMEM59, TMEM69, TMEM9, TMEM97, TMPO, TMSB10, TMSB4X, TMX1, TNFRSF13B, TNFRSF1A, TNFSF10, TNFSF13B, TNFSF4, TNNI2, TOMM5, TOMM7, TOP1, TOP1MT, TOP2A, TOP2B, TOX4, TP53I3, TP53RK, TPGS2, TPI1, TPM1, TPM2, TPM4, TPP1, TPR, TPST2, TPT1, TPX2, TRA2B, TRABD, TRAF3IP2, TRANK1, TRAPPC1, TRAPPC6A, TRH, TRIM22, TRIP13, TRMT1, TRMT112, TRO, TROAP, TRPC4AP, TRUB2, TSC22D1, TSC22D3, TSC22D4, TSEN54, TSG101, TSPAN13, TSPAN14, TSPAN3, TSPAN32, TSPAN4, TSPO, TSPYL4, TTC7A, TTC9C, TTK, TUBA1A, TUBA1B, TUBA1C, TUBA4A, TUBB4B, TUBB6, TUBG1, TUFM, TXN, TXNDC17, TXNIP, TXNL1, TYMS, TYROBP, UBA3, UBA52, UBA7, UBAC2, UBASH3B, UBB, UBC, UBE2A, UBE2C, UBE2D2, UBE2D3, UBE2E2, UBE2E3, UBE2I, UBE2J1, UBE2L6, UBE2N, UBE2S, UBE2T, UBL5, UBXN1, UCP2, UGP2, UHRF1, UMODL1, UNC13D, UNG, UQCC2, UQCR10, UQCR11, UQCRQ, UROD, UROS, USF1, USP1, USP11, USP15, USP39, USP4, UTRN, VAMP5, VAMP7, VAMP8, VAPA, VASP, VAT1, VBP1, VCP, VDAC1, VDAC2, VDAC3, VIM, VPREB1, VPREB3, VPS26A, VPS72, VPS8, VRK1, VTA1, WAS, WASF2, WBP1, WDR1, WDR12, WDR18, WDR33, WDR43, WDR76, WSB1, WTAP, XBP1, XRCC5, XRCC6, YARS1, YBX1, YEATS4, YIF1B, YPEL5, YWHAB, YWHAQ, YWHAZ, ZBTB16, ZCCHC7, ZEB2, ZFAND1, ZFAND2A, ZFAND6, ZFP36, ZFP36L1, ZFP36L2, ZFR, ZKSCAN1, ZKSCAN8, ZMYND8, ZNF121, ZNF207, ZNF292, ZNF302, ZNF33B, ZNF385A, ZNF428, ZNF593, ZNF771, ZNF84, ZNF875, ZRANB2, ZWINT
Column: mmc3.xlsx-Signature_genes_for_data2-gene

Genes (1893): A1BG, AAK1, ABCA1, ABCB1, ABCC4, ABCE1, ABHD14B, ABLIM1, ABRACL, ABTB1, ACAA2, ACAP1, ACAT1, ACIN1, ACOT7, ACSM3, ACTG1, ACTL6A, ACTN1, ACTR2, ACY3, ACYP1, ADA, ADAM10, ADAM28, ADAM8, ADARB2, ADD1, ADD3, ADGRE2, ADGRE5, ADGRG1, ADGRG6, ADISSP, ADK, ADPGK, ADSL, AEBP1, AFF3, AGO4, AGTPBP1, AHCY, AHNAK, AHR, AKAP13, AKAP9, AKIRIN2, AKNA, ALAS2, ALDH1A1, ALDH2, ALDOA, ALG3, ALKBH7, ALOX5AP, ALYREF, ANAPC11, ANAPC13, ANAPC16, ANGPT1, ANK1, ANKRD12, ANKRD28, ANKRD36, ANLN, ANP32A, ANP32B, ANP32E, ANTXR2, ANXA1, ANXA2, ANXA2R, ANXA6, AP1G2, AP2S1, APBB1IP, APEX1, APH1A, APLP2, APOBEC3C, APOE, APOLD1, APOOL, APRT, ARAP2, AREG, ARFGEF1, ARGLU1, ARHGAP15, ARHGAP25, ARHGAP4, ARHGDIA, ARHGEF1, ARHGEF2, ARID1B, ARID4B, ARID5A, ARID5B, ARL11, ARL2, ARL4C, ARL6IP5, ARL6IP6, ARMC6, ARMC8, ARPC1B, ARRB2, ARRDC2, ARRDC3, ASAH1, ASF1B, ASPM, ATAD2, ATAD5, ATF7IP2, ATG16L2, ATIC, ATM, ATOX1, ATP1B1, ATP2B1, ATP6V0A2, ATP6V1F, ATP8B4, ATRX, AURKAIP1, AURKB, AVP, BAALC, BACH2, BAHCC1, BANF1, BANK1, BASP1, BAX, BAZ1A, BAZ1B, BAZ2A, BAZ2B, BBLN, BCAS4, BCL11A, BCOR, BEX1, BEX2, BEX4, BHLHE40, BIN1, BIN2, BIRC2, BIRC3, BIRC5, BLK, BLM, BLVRA, BLVRB, BMI1, BNIP3L, BOLA3, BPTF, BRCA1, BRCA2, BRI3, BRIP1, BRIX1, BSG, BST2, BTAF1, BTF3, BTG1, BTG2, BUB1, BUB1B, C11orf21, C12orf57, C12orf75, C1QBP, C1orf162, C21orf58, C2orf68, CA1, CA5B, CACYBP, CALCOCO1, CALCOCO2, CALCRL, CALM1, CALR, CALU, CAMK2D, CAMLG, CAP1, CAPG, CAPN1, CAPZA2, CARHSP1, CASP3, CASP8AP2, CAST, CAT, CBL, CBX3, CBX4, CBX5, CCDC107, CCDC14, CCDC167, CCDC171, CCDC18, CCDC28B, CCDC34, CCDC69, CCDC88A, CCNA2, CCNB1, CCNB2, CCND2, CCND3, CCNDBP1, CCNE2, CCNI, CCNL1, CCNL2, CCPG1, CCS, CCT2, CCT3, CCT5, CCT6A, CCT7, CCT8, CD164, CD19, CD200, CD244, CD300A, CD302, CD320, CD34, CD36, CD37, CD38, CD3D, CD3E, CD44, CD48, CD52, CD53, CD55, CD58, CD59, CD63, CD69, CD7, CD72, CD74, CD79A, CD79B, CD81, CD82, CD84, CD93, CD99, CDC20, CDC42EP3, CDC42SE1, CDC45, CDC6, CDCA4, CDCA5, CDCA7, CDCA7L, CDCA8, CDK1, CDK2, CDK2AP1, CDK4, CDK5RAP2, CDK6, CDKN1A, CDKN1B, CDKN2D, CDKN3, CDT1, CDV3, CEBPB, CELF2, CENPE, CENPF, CENPH, CENPK, CENPM, CENPN, CENPU, CENPV, CENPW, CEP152, CEP78, CFAP251, CFH, CFLAR, CHAF1A, CHAF1B, CHCHD2, CHD4, CHEK1, CHID1, CHMP2B, CHST12, CHST13, CIITA, CIRBP, CIRSR, CISD2, CIT, CITED2, CKAP2L, CKB, CKS1B, CKS2, CLC, CLDN15, CLEC11A, CLEC12A, CLEC14A, CLEC2B, CLEC2D, CLINT1, CLK1, CLMB, CLNS1A, CLSPN, CMAS, CMBL, CMC2, CMSS1, CMTM7, CNBP, CNN3, CNPPD1, CNPY2, CNRIP1, CNST, CNTRL, COA4, COMMD6, COMMD7, COPE, COPS3, COPS6, CORO1A, COTL1, COX5A, COX5B, COX6B1, COX6C, COX7A2, COX7B, COX7C, COX8A, COXFA4, CPA3, CPAP, CPOX, CPPED1, CPVL, CRBN, CREBRF, CRHBP, CRIP1, CRMP1, CRYL1, CSE1L, CSF1, CSF1R, CSF2RB, CSF3R, CSRNP1, CSRP1, CSRP2, CST3, CSTB, CTDSPL2, CTNNAL1, CTNNBL1, CTPS1, CTSD, CTSG, CTSS, CUX1, CWC15, CXCL2, CXCL8, CXCR4, CXXC5, CYBA, CYC1, CYCS, CYGB, CYRIA, CYTH1, CYTH4, CYTIP, CYTL1, DAD1, DAPK1, DAZAP1, DAZAP2, DBI, DCTN4, DCTPP1, DCUN1D5, DDIT3, DDIT4, DDX1, DDX11, DDX17, DDX18, DDX21, DDX39A, DDX3X, DDX5, DECR1, DEK, DENND10, DENND3, DENND6B, DEPTOR, DGKZ, DHFR, DHRS9, DIAPH1, DIAPH2, DIAPH3, DIS3, DKC1, DMXL2, DNA2, DNAAF9, DNAJB1, DNAJC1, DNAJC15, DNAJC4, DNAJC9, DNMT1, DNPH1, DOCK10, DOCK5, DOCK8, DPM2, DSCC1, DSE, DSN1, DSTN, DTD1, DTL, DTYMK, DUSP1, DUSP23, DUSP6, DUT, DYNC2I2, DYNLL1, DYNLRB1, E2F1, EBF1, EBNA1BP2, EBP, EBPL, ECHS1, EDEM3, EEF1E1, EEF2, EFHC1, EGFL7, EGR1, EIF1, EIF1AX, EIF1AY, EIF1B, EIF2S1, EIF2S2, EIF2S3, EIF3A, EIF3I, EIF3J, EIF4A1, EIF4A3, EIF4EBP1, EIF4G3, EIF5A, EIF5B, EIF6, ELAVL1, ELF1, ELK3, ELMO1, ELOVL5, EMB, EMCN, EMILIN2, EMP1, EMP3, ENG, ENO1, ENOSF1, ENY2, EPB41L2, EPC1, EPCAM, EPOR, EPSTI1, EREG, ERGIC1, ERH, ERI3, ERLIN1, ERP29, ESAM, ESCO2, ESD, ETFA, ETS2, ETV6, EVI2A, EVI2B, EVL, EXOSC5, EXOSC7, EXOSC8, EZH2, EZR, F2R, FABP5, FADS1, FADS2, FAM107B, FAM111A, FAM111B, FAM120A, FAM162A, FANCB, FANCD2, FANCI, FARSA, FBXO5, FBXO7, FBXW7, FCER1A, FCER1G, FCGRT, FCMR, FDPS, FECH, FEN1, FERMT3, FES, FGD3, FGFR1OP2, FH, FHL2, FHL3, FIS1, FKBP11, FKBP3, FKBP4, FKBP5, FLI1, FLNA, FLNB, FLT3, FMNL1, FNDC3A, FNDC3B, FOS, FOSB, FOSL2, FOXM1, FOXN3, FOXP1, FPGS, FRMD4B, FTH1, FTL, FUT4, FXN, FXYD5, GABARAP, GABARAPL2, GADD45B, GADD45GIP1, GALNT7, GAMT, GAPDH, GAPT, GAR1, GAS7, GATA1, GATA2, GBP2, GBP4, GCA, GCAT, GCC2, GCSH, GDI1, GDI2, GFI1B, GGCT, GGH, GIMAP2, GIMAP7, GINS1, GINS2, GLG1, GLIPR1, GLO1, GLRX, GLRX3, GLRX5, GLS, GLUL, GMFG, GMNN, GMPR, GMPS, GNAI1, GNAI2, GNAQ, GNAS, GNG11, GNG2, GNG5, GNG7, GNL3, GOLGA4, GOLGA8B, GOLGB1, GPATCH4, GPN3, GPX4, GRINA, GRN, GRPEL1, GSE1, GSN, GSPT1, GSTK1, GSTO1, GSTP1, GTF2A2, GTF3C6, GTSE1, GYPB, GYPC, H1-0, H1-2, H1-3, H1-4, H1-5, H2AC14, H2AC17, H2AC20, H2AC6, H2AC8, H2AJ, H2AX, H2AZ1, H2AZ2, H2BC12, H2BC21, H2BC5, H3-3A, H3-3B, H3C2, H4C3, H4C5, HACD1, HACD3, HADH, HAT1, HAUS1, HAUS4, HAUS6, HBA2, HBB, HBD, HBG1, HBG2, HBS1L, HCFC1, HCK, HCST, HDAC2, HDC, HDDC2, HDGF, HEBP1, HELLS, HEMGN, HES1, HEXIM1, HGF, HIF1A, HIGD1A, HINT1, HIPK1, HIPK3, HIRIP3, HJURP, HLF, HLTF, HLX, HMGA1, HMGA2, HMGB1, HMGB2, HMGB3, HMGN1, HMGN2, HMGN3, HMGN5, HMMR, HNRNPA0, HNRNPA1, HNRNPA2B1, HNRNPA3, HNRNPAB, HNRNPD, HNRNPF, HNRNPM, HNRNPU, HOPX, HOXA10, HOXA3, HOXA6, HOXA9, HOXB2, HPCAL1, HPGDS, HPRT1, HSD17B10, HSD17B11, HSH2D, HSP90AA1, HSP90AB1, HSP90B1, HSPA5, HSPA6, HSPA8, HSPA9, HSPB1, HSPD1, HSPE1, HSPH1, HTRA3, HVCN1, HYAL3, IARS1, ICA1, ICAM2, ID1, ID2, IDH2, IDS, IER2, IER3IP1, IER5, IFI16, IFITM1, IFITM2, IFITM3, IFT25, IGBP1, IGF2BP2, IGFBP7, IGLL1, IKZF1, IL17RA, IL18, IL1B, IL1RAP, IL2RG, IL3RA, IL6R, IL7R, ILF2, ILF3, IMP3, IMP4, IMPDH2, INSIG1, INSR, IP6K2, IPO5, IPO7, IQGAP1, IQGAP2, IQSEC1, IRAG2, IRAK3, IRF1, IRF2BP2, IRF8, IRS2, ISG20, ISOC2, ISYNA1, ITGA2B, ITGA4, ITGA6, ITGAL, ITGB3BP, ITM2A, ITM2B, ITM2C, ITPR2, IZUMO4, JCHAIN, JMJD1C, JUN, JUNB, JUND, JUP, KARS1, KCNAB2, KDM5B, KIAA0930, KIF11, KIF20B, KIF22, KIF23, KIF2C, KIF4A, KIFAP3, KLF1, KLF2, KLF6, KLF7, KLHL23, KLHL24, KMT2A, KMT2C, KMT2E, KNTC1, KPNA2, KPNB1, KRI1, LAGE3, LAMP1, LAMTOR1, LAMTOR2, LAPTM4A, LAPTM4B, LAPTM5, LARP1, LARS1, LAT2, LCP1, LDHA, LDHB, LDLR, LDLRAD4, LEF1, LEPROT, LEPROTL1, LGALS1, LIG1, LIMD2, LIMS1, LMBR1L, LMNA, LMNB1, LMO2, LMO4, LPAR6, LPIN1, LPP, LRBA, LRP10, LRPPRC, LRR1, LRRC59, LRRCC1, LRRFIP1, LSM3, LSM4, LSM5, LSM6, LSP1, LUC7L3, LUZP1, LXN, LY86, LYAR, LYL1, LYN, LYST, LYZ, MACF1, MACROH2A1, MAD2L1, MAD2L2, MAFF, MAGED2, MAGOHB, MAN1A1, MAN1A2, MANBA, MAP1A, MAP1LC3B, MAP3K1, MAP3K13, MAP3K2, MAP3K8, MAPK14, MAPKAPK2, MARCKS, MARCKSL1, MASTL, MAT2A, MATK, MAX, MAZ, MBNL1, MBOAT2, MBP, MCL1, MCM10, MCM2, MCM3, MCM4, MCM5, MCM6, MCM7, MDH2, MDK, MDM4, MECOM, MED13L, MEF2A, MEF2C, MEIS1, MELK, MEST, METAP2, METTL5, MFAP4, MFSD1, MFSD2B, MGST1, MICAL1, MIDN, MILR1, MINPP1, MIS18A, MIS18BP1, MKI67, MLC1, MLEC, MLF2, MLLT3, MMRN1, MND1, MOB3A, MORF4L2, MPC2, MPG, MPL, MPO, MPP1, MPST, MRPL11, MRPL12, MRPL13, MRPL14, MRPL15, MRPL16, MRPL17, MRPL18, MRPL2, MRPL20, MRPL21, MRPL22, MRPL23, MRPL27, MRPL3, MRPL33, MRPL37, MRPL4, MRPL40, MRPL47, MRPL51, MRPL52, MRPL55, MRPS15, MRPS2, MRPS21, MRPS23, MRPS24, MRPS25, MRPS26, MRPS33, MRPS34, MRPS35, MRPS6, MRPS7, MRTO4, MS4A7, MSH2, MSH6, MSI2, MSN, MSRB1, MSRB3, MT2A, MTDH, MTF2, MTHFD1, MTHFD2, MTURN, MXD1, MYADM, MYB, MYBL2, MYC, MYCBP2, MYCT1, MYD88, MYDGF, MYH10, MYH9, MYL12A, MYLIP, MYO18A, MYO1F, MYO1G, MZB1, MZT1, MZT2A, MZT2B, N4BP2L2, NAA10, NAA38, NAA50, NAMPT, NAP1L1, NAPA, NASP, NBEAL1, NCAPD2, NCAPD3, NCAPG, NCAPG2, NCAPH, NCF1, NCF2, NCKAP1L, NCOA3, NCOA4, NCOA7, NDC80, NDFIP1, NDRG1, NDUFA11, NDUFA12, NDUFA13, NDUFA2, NDUFA8, NDUFAB1, NDUFAF2, NDUFAF4, NDUFB11, NDUFB2, NDUFB3, NDUFB6, NDUFB7, NDUFB8, NDUFB9, NDUFC1, NDUFC2, NDUFS5, NDUFS6, NDUFS8, NENF, NET1, NFAT5, NFATC3, NFE2, NFIA, NFKBIA, NFKBIZ, NHERF1, NHP2, NIBAN1, NIBAN3, NIFK, NINJ1, NKG7, NKTR, NLRP1, NME1, NME2, NME4, NMI, NMNAT3, NOL4L, NOLC1, NOP10, NOP16, NOP56, NOP58, NPDC1, NPM1, NPR3, NPW, NR3C1, NR4A1, NR4A2, NREP, NRIP1, NRROS, NRXN2, NUCB2, NUCKS1, NUCLEOLIN, NUDC, NUDT1, NUDT21, NUDT8, NUF2, NUMA1, NUP210, NUP214, NUSAP1, NUTF2, NXF1, NXT1, OAT, OAZ2, OCIAD2, ODC1, OFD1, OGT, OPTN, ORC6, OSER1, OST4, OSTF1, OXA1L, P2RX1, P2RY8, P4HB, PA2G4, PABPC4, PAFAH1B1, PAFAH1B3, PAG1, PAICS, PAN3, PARK7, PARP10, PARP15, PARP8, PARVB, PARVG, PBXIP1, PCBD1, PCBP1, PCBP2, PCCB, PCF11, PCID2, PCM1, PCNA, PCNP, PDCD4, PDCD5, PDE4B, PDIA3, PDIA4, PDIA6, PDLIM1, PDZD8, PEBP1, PECAM1, PFDN2, PFDN5, PFKL, PFN1, PGAM1, PHB1, PHB2, PHF19, PHF20, PHF6, PHGDH, PHPT1, PHYKPL, PIEZO1, PIK3AP1, PIK3CD, PIK3CG, PIK3IP1, PIK3R1, PIKFYVE, PIP4K2A, PKIG, PKM, PKMYT1, PLAAT4, PLAC8, PLAUR, PLCB2, PLCG2, PLD3, PLD4, PLEC, PLEK, PLEKHO1, PLIN2, PLIN3, PLK4, PLP2, PLXDC2, PLXNB2, PM20D2, PMAIP1, PMF1, PMPCB, PNISR, PNMT, PNN, PNP, PNRC1, PNRC2, POC1A, POGLUT3, POLA1, POLD1, POLD2, POLD3, POLD4, POLE3, POLQ, POLR1F, POLR2E, POLR2H, POLR2I, POLR2L, POLR3K, POMP, POP7, POU2AF1, POU2F2, PPA1, PPA2, PPDPF, PPIA, PPIB, PPIF, PPIG, PPIH, PPM1G, PPM1K, PPP1CA, PPP1CB, PPP1CC, PPP1R14B, PPP1R15A, PPP3CC, PPP3R1, PRAM1, PRC1, PRDX1, PRDX2, PRDX3, PRDX4, PRDX6, PRELID1, PRIM1, PRKACB, PRKCB, PRKCE, PRKD2, PRKDC, PRMT1, PRMT2, PRMT2IP, PRNP, PROM1, PRP4K, PRPF19, PRPS2, PRR11, PRR13, PRSS57, PSAP, PSD3, PSIP1, PSMA2, PSMA3, PSMA4, PSMA6, PSMA7, PSMB10, PSMB2, PSMB5, PSMB6, PSMB7, PSMC3, PSMD14, PSMD6, PSMD8, PSMG1, PSMG4, PSTPIP2, PTGER2, PTGER4, PTGES3, PTGS1, PTK2B, PTMA, PTMS, PTPN6, PTPN7, PTPRE, PTRHD1, PTTG1, PTTG1IP, PXK, PXMP2, PYCARD, PYGL, QDPR, RAB11FIP1, RAB1A, RAB24, RAB27A, RAB27B, RAB32, RAB37, RAB44, RAB5C, RAB8A, RABAC1, RABL6, RAC2, RACGAP1, RAD21, RAD23A, RAD51AP1, RAMP1, RAN, RANBP1, RAP1GAP2, RASA2, RASAL3, RASD1, RASGEF1B, RASGRP2, RASSF1, RB1, RB1CC1, RBBP4, RBBP7, RBBP8, RBL1, RBL2, RBM25, RBM39, RBM5, RBM6, RBPJ, RBPMS, RBX1, RCBTB2, RCC1, RCL1, RCOR1, RCSD1, RELL1, RERE, REXO2, RFC1, RFC2, RFC3, RFC4, RFC5, RFESD, RFTN1, RFWD3, RGCC, RGL4, RGS1, RGS10, RGS2, RHOA, RHOB, RHOG, RIF1, RIPK2, RMI2, RNASEH2A, RNASEH2B, RNASEH2C, RNASEK, RNASET2, RNF125, RNF130, RNF181, RNF220, RNF24, RNF44, RNF7, RNMT, RNPC3, RNPS1, ROBO3, ROCK1, ROMO1, RPA1, RPA2, RPA3, RPF2, RPL10, RPL17, RPL18, RPL18A, RPL21, RPL22L1, RPL23, RPL27A, RPL31, RPL34, RPL35, RPL36, RPL36A, RPL36AL, RPL37A, RPL38, RPL4, RPL5, RPL8, RPLP0, RPLP1, RPN2, RPS14, RPS2, RPS20, RPS26, RPS27, RPS28, RPS29, RPS3, RPS4X, RPS4Y1, RPS6, RREB1, RRM1, RRM2, RSRC2, RSRP1, RSU1, RUNX1, RUNX2, RUVBL2, S100A10, S100A11, S100A4, S100A6, S100A8, S100A9, SAC3D1, SAE1, SAMD9L, SAMHD1, SARAF, SARNP, SASH3, SAT1, SATB1, SBDS, SCPEP1, SCRN1, SDCBP, SEC61B, SEC62, SELL, SENP6, SERBP1, SERINC2, SERINC3, SERPINB1, SERPINB6, SERPINB8, SERPINE1, SERPING1, SERTAD1, SET, SF1, SF3A2, SF3A3, SF3B5, SF3B6, SFMBT2, SFPQ, SH2D3C, SH3BGRL, SH3BGRL3, SH3BP2, SH3BP5, SH3KBP1, SH3PXD2A, SHCBP1, SHFL, SHISA5, SHKBP1, SIGIRR, SIGMAR1, SIL1, SIRAL2, SIVA1, SKA2, SKA3, SKAP1, SKP1, SLBP, SLC1A5, SLC20A1, SLC25A36, SLC25A39, SLC25A5, SLC25A6, SLC26A2, SLC27A2, SLC27A5, SLC29A1, SLC2A3, SLC38A5, SLC39A3, SLC39A8, SLC40A1, SLC43A3, SLC44A2, SLC75A1, SLFN13, SLIRP, SMAD3, SMARCA2, SMC1A, SMC2, SMC3, SMC4, SMCHD1, SMG1, SMIM1, SMIM10, SMIM14, SMIM24, SMIM3, SMS, SMYD3, SNAI1, SNRNP25, SNRNP40, SNRNP70, SNRPA, SNRPA1, SNRPB, SNRPC, SNRPD1, SNRPD2, SNRPD3, SNRPE, SNRPF, SNRPG, SNRPN, SNX2, SNX5, SOCS2, SOD1, SON, SORL1, SOX4, SP110, SPAG5, SPAG9, SPC24, SPCS2, SPCS3, SPEN, SPI1, SPINK2, SPINT2, SPN, SPNS3, SPON2, SPPL2B, SPSB3, SPTAN1, SPTBN1, SPTLC2, SQLE, SRGN, SRI, SRM, SRP14, SRP9, SRRM2, SRSF10, SRSF3, SRSF5, SRSF9, SSB, SSBP2, SSH2, SSR3, SSR4, SSRP1, ST13, ST3GAL1, ST3GAL6, STAG3, STAT3, STAT5A, STAT6, STIL, STIM1, STING1, STIP1, STK17B, STK38, STK4, STMN1, STOML2, STRADB, STT3B, STX16, STXBP2, SUGP2, SUMO1, SUMO2, SUN2, SUPT16H, SUPT3H, SUPT4H1, SUZ12, SVIL, SVIP, SWAP70, SYF2, SYNCRIP, SYNE3, SYNGR1, SYNGR2, SYPL1, SYT1, SYTL1, SYTL3, TACC1, TACC3, TAGLN2, TAL1, TALDO1, TAOK1, TAOK3, TAPT1, TARS3, TASL, TBC1D10C, TBC1D14, TBL1XR1, TCEAL4, TCERG1, TCF25, TCF4, TCF7L2, TCIRG1, TERF2, TESPA1, TET2, TFDP1, TFEC, TFPI, TFR2, TFRC, TGFB1I1, THEMIS2, THOC3, THOC6, THOC7, TIAL1, TIMCC, TIMELESS, TIMM10, TIMM13, TIMM17A, TIMM23, TIMM50, TIMM8B, TIMP1, TIMP2, TIMP3, TIPARP, TK1, TKT, TLE4, TLE5, TLK2, TMA16, TMBIM1, TMED3, TMEM106C, TMEM107, TMEM123, TMEM141, TMEM147, TMEM14B, TMEM243, TMEM258, TMEM59, TMEM97, TMF1, TMPO, TMSB10, TMSB4X, TMT1A, TMX1, TNFAIP2, TNFAIP3, TNFRSF1B, TNFSF10, TNFSF13B, TNRC18, TNRC6B, TOB1, TOMM22, TOMM5, TOP2A, TOP2B, TOPBP1, TP53INP1, TPI1, TPM1, TPM4, TPP1, TPRKB, TPT1, TPX2, TRABD, TRAF3IP2, TRAF3IP3, TRAPPC6A, TRH, TRIM14, TRIM22, TRIM28, TRIM38, TRIM56, TRIM8, TRIP13, TRMT112, TRMT5, TSC22D1, TSC22D3, TSC22D4, TSFM, TSPAN13, TSPAN14, TSPAN2, TSPAN32, TSPO, TSTD1, TTC7A, TTF2, TTI2, TTK, TTLL12, TTN, TUBA1A, TUBA1B, TUBA1C, TUBA4A, TUFM, TXN, TXN2, TXNDC17, TXNIP, TXNL1, TYMP, TYMS, TYROBP, U2AF2, UBA2, UBA7, UBAC1, UBASH3B, UBB, UBC, UBE2C, UBE2D2, UBE2E3, UBE2J1, UBE2L6, UBE2S, UBE2T, UBL3, UBL5, UBR5, UBXN1, UCHL3, UCP2, UGGT1, UHRF1, UMODL1, UNC119, UNG, UPF2, UQCC2, UQCR10, UQCR11, UQCRC1, UQCRFS1, UQCRH, UQCRQ, UROD, UROS, USP1, USP15, USP36, USP37, UTRN, VAMP2, VAMP5, VAPA, VAT1, VBP1, VDAC1, VDAC3, VIM, VPREB1, VPS13C, VPS51, VRK1, WAS, WASF2, WDFY2, WDHD1, WDR12, WDR18, WDR43, WDR76, WDR83OS, WDSUB1, WNK1, WSB1, XAF1, XRCC2, XRCC5, XRCC6, YARS1, YBX1, YBX3, YEATS4, YPEL3, YPEL5, YWHAH, YWHAQ, YWHAZ, ZBTB16, ZBTB20, ZBTB8A, ZCCHC7, ZCRB1, ZEB2, ZFAND2A, ZFAND2B, ZFAND5, ZFAND6, ZFP36, ZFP36L1, ZFP36L2, ZGRF1, ZKSCAN1, ZMAT3, ZMIZ1, ZMYND8, ZNF106, ZNF451, ZNF638, ZNRD2, ZWINT
Column: mmc3.xlsx-Signature_genes_for_data3-gene

Paper: PMC11300922 (part 1 of 2)
